Paper: PMC12304684
Source: Rummagene, which extracts columns of genes from supplementary tables. Genes are given as human symbols even where the study used another organism, and not in the table's order.

Column: main.nxml-Table_3-Gene
Genes (5): ABCB1, CYP2C19, CYP2C9, UGT1A4, UGT2B15
